Source: Rummagene, which extracts columns of genes from supplementary tables. Genes are given as human symbols even where the study used another organism, and not in the table's order.

Genes (144): AAK1, AK9, APLP2, ARHGEF40, ARID1A, ARID4B, ASIC3, ASPN, ATN1, ATXN3, AUTS2, BMP2K, C21orf58, C9orf43, CACNA1F, CARD10, CASP5, CDH26, CHGA, CHST15, CLCA4, CLMB, CLSTN2, CNDP1, CNPY4, CTDP1, DCHS1, DCHS2, DCP1B, DDX10, DENND4B, DGKK, DHX34, DHX57, DNER, EGR1, FAM149B1, FAM171B, FDFT1, FLT1, FMN2, FOXP2, GIGYF2, GNRH2, GOLGA2, GOLIM4, GP6, HMCN2, HOMEZ, HRC, HRNR, IGSF3, IL9R, IST1, JCAD, KAT6B, KCNN3, KDM6B, KIAA0040, KIF1A, KIF20B, MAGEF1, MAGI1, MAK16, MAP3K4, MED15, MEF2A, MEOX2, MOG, MPRIP, MTERF4, MYL1, NADK, NANOS3, NCOR2, NLRP6, NOP9, NOTCH4, NUMBL, ONECUT2, PCNX3, PIEZO1, PKNOX2, PLEKHG5, PODXL2, POLR1G, PRDM2, PRKCSH, PRX, PTPN14, PTPN18, RAI1, RBM23, RBM5, RBMXL1, RERE, REXO1, RPL29, SAAL1, SALL1, SCFD1, SERINC2, SH3PXD2B, SLC4A2, SMPD1, SNAPC4, SOCS7, SOWAHB, SPAG8, SPIRE2, ST6GALNAC5, SUPT20HL1, SUSD4, TAF7L, THAP11, TICAM1, TMIE, TNRC6B, TPRN, TRAK1, TRERF1, TSC22D1, TSLIG3C, TTC21B, TYW3, URI1, USF3, USP36, UTP3, VEZF1, VPS13A, VSIG10, YEATS2, ZBTB33, ZFHX3, ZFHX4, ZIC2, ZMYND8, ZNF148, ZNF384, ZNF598, ZNF718, ZRANB1, ZWINT
Column: pone.0225216.s001.xlsx-all_ethnically_distinct_microsa-gene
Caption: (Fig 1C) (**S1**)  List of 3,984 EBML identified in this study.(XLSX)  Click here for additional data file

Genes (17): CDH26, HOMEZ, KDM6B, MAGI1, PKNOX2, PODXL2, REXO1, SMPD1, ST6GALNAC5, TSLIG3C, USP36, VEZF1, YEATS2, ZFHX3, ZFHX4, ZNF384, ZWINT
Column: pone.0225216.s009.xlsx-Table_S1-Unnamed_7
Caption: (**S9 Table**)  List of 21 EBML coding repeats in selective sweep regions.(XLSX)  Click here for additional data file

Genes (2292): A2ML1, AACS, AADAT, AAK1, AARS1, ABAT, ABCA10, ABCA12, ABCA4, ABCA5, ABCA6, ABCA8, ABCA9, ABCB4, ABCB7, ABCC1, ABCC11, ABCC4, ABCC9, ABCD2, ABHD12B, ABHD16A, ABHD5, ABHD6, ABI3BP, ABL2, ABRAXAS2, ACACA, ACACB, ACAD9, ACAT1, ACE, ACKR2, ACOXL, ACP2, ACSL1, ACSL5, ACSM1, ACSS2, ACTR10, ACTR3, ACTR3B, ACTR3C, ACVR1, ACVR1B, ACY3, ADAM10, ADAM12, ADAM17, ADAM18, ADAMTS12, ADAMTS16, ADAMTS20, ADAMTS5, ADAMTS6, ADAMTS9, ADAMTSL3, ADARB2, ADCK1, ADCY8, ADD3, ADGB, ADGRA3, ADGRB3, ADGRE1, ADGRG1, ADGRG6, ADGRV1, ADH7, ADISSP, ADNP2, ADRB2, AFAP1, AFAP1L1, AFF2, AFF4, AFM, AGAP1, AGAP3, AGL, AGMO, AGO4, AGPAT5, AGRN, AHCTF1, AHCYL2, AIPL1, AK7, AK9, AKAP9, AKNA, AKNAD1, AKR1D1, AKR1E2, AKT2, ALAD, ALB, ALDH1L1, ALDH7A1, ALDH9A1, ALG5, ALG8, ALG9, ALKBH2, ALKBH5, ALMS1, ALPG, ALPK1, ALPK2, ALPL, AMBRA1, AMY2B, ANAPC4, ANK2, ANK3, ANKFY1, ANKIB1, ANKLE2, ANKRD1, ANKRD17, ANKRD18B, ANKRD26, ANKRD28, ANKRD44, ANKRD55, ANKS1B, ANO2, ANO5, ANP32A, ANTXR1, ANXA1, ANXA10, ANXA11, ANXA3, ANXA6, AOAH, AOX1, AP1S3, APEX2, APH1A, APLP1, APLP2, APOA2, APOA4, APOBEC1, APOBEC3A_B, APOD, AQP3, AQR, AR, ARAF, ARAP2, ARAP3, ARB2A, AREL1, ARFGEF3, ARFRP1, ARHGAP10, ARHGAP20, ARHGAP26, ARHGAP30, ARHGEF10, ARHGEF17, ARHGEF18, ARHGEF3, ARHGEF33, ARHGEF40, ARHGEF9, ARID4B, ARID5B, ARIH1, ARL14, ARMCX1, ARNT, ARSB, ARSF, ARSH, ARSL, ASAH2B, ASAP2, ASB9, ASCC3, ASGR1, ASH1L, ASIC4, ASIC5, ASL, ASMT, ASPM, ASPRV1, ASRGL1, ATAD2, ATE1, ATF2, ATG12, ATG16L1, ATG2B, ATL1, ATN1, ATP10A, ATP10D, ATP11C, ATP5MC2, ATP6AP2, ATP6V0A2, ATP6V0A4, ATP6V0D1, ATP6V0E1, ATP6V1C1, ATP6V1E1, ATP6V1G3, ATP8A1, ATP8B2, ATP8B4, ATP9A, ATRN, ATXN3, AXDND1, AXL, AZI2, B3GAT1, B3GNT4, B4GALNT3, B4GALT6, B4GALT7, BAIAP2L1, BASP1, BAZ2A, BCAR1, BCAS1, BCL2L11, BCL2L14, BCL3, BCL9L, BCO2, BDP1, BEST1, BHMT2, BICC1, BICRAL, BIRC3, BIRC6, BLTP3B, BMAL2, BMP2K, BMPER, BMPR1B, BMX, BNC2, BNIP2, BOLL, BORA, BPIFB1, BPIFB2, BPIFC, BRAF, BRD7, BRD8, BRDT, BRMS1L, BROX, BRWD1, BSDC1, BTAF1, BTN2A2, BUB1, BUB3, BZW2, C10orf71, C12orf56, C14orf39, C19orf44, C1D, C1QBP, C21orf58, C22orf42, C2CD3, C2CD5, C2orf80, C4BPA, C4orf17, C4orf36, C5, C6orf89, C8A, C9orf78, CA13, CA14, CA4, CA6, CA8, CAB39L, CABP1, CACHD1, CACNA1A, CACNA1D, CACNA1F, CACNA1I, CACNA2D1, CACNA2D3, CADPS, CADPS2, CAGE1, CALD1, CAMK2A, CAMK2G, CAMK4, CAMSAP3, CANX, CAPN11, CAPN3, CAPRIN2, CAPZA1, CARD10, CARD11, CASP5, CASQ1, CASZ1, CATSPER3, CATSPERE, CBL, CBLN4, CBX4, CC2D1A, CC2D1B, CCAR2, CCDC102A, CCDC13, CCDC138, CCDC146, CCDC15, CCDC174, CCDC18, CCDC196, CCDC62, CCDC66, CCDC7, CCDC88A, CCL11, CCNB2, CCNE1, CCT2, CD163L1, CD22, CD2AP, CD300LB, CD38, CD3D, CD3G, CD6, CD82, CDC123, CDC14B, CDC16, CDC20B, CDC25B, CDC42BPA, CDC42BPB, CDC45, CDC50A, CDC7, CDCA2, CDH10, CDH12, CDH13, CDH26, CDH6, CDH7, CDKAL1, CDR2L, CDS1, CEACAM21, CEACAM6, CELA3B, CELSR3, CEMIP2, CENATAC, CENPE, CENPF, CENPI, CENPO, CENPQ, CEP112, CEP120, CEP128, CEP164, CEP192, CEP290, CEP41, CEP83, CES3, CFAP221, CFAP299, CFAP43, CFAP45, CFAP46, CFAP47, CFAP97, CFH, CHAT, CHD1, CHD5, CHD7, CHD8, CHGA, CHL1, CHN1, CHN2, CHODL, CHORDC1, CHRD, CHRM3, CHRND, CHRNG, CHST11, CHST15, CHTF18, CIAO3, CIB4, CIMIP5, CKAP2, CKAP5, CKM, CLASP2, CLEC4A, CLIC6, CLIP1, CLMB, CLMN, CLN6, CLSTN1, CLSTN2, CLSTN3, CLVS1, CMAS, CNBD2, CNDP1, CNGB1, CNGB3, CNKSR1, CNKSR2, CNKSR3, CNN3, CNOT10, CNOT6, CNPY4, CNTN3, CNTN6, CNTNAP1, CNTNAP2, CNTRL, COA6, COL11A1, COL12A1, COL14A1, COL17A1, COL19A1, COL1A1, COL1A2, COL22A1, COL23A1, COL25A1, COL28A1, COL3A1, COL4A1, COL4A4, COL4A5, COL5A1, COL5A3, COL6A2, COL6A3, COL9A1, COL9A2, COLQ, COMMD10, COMMD6, COMMD7, COPB1, COPB2, COPS8, COQ5, COX6B2, CP, CPE, CPED1, CPLX4, CPM, CPNE7, CPS1, CPSF3, CPVL, CR1, CR1L, CR2, CRBN, CREB3, CREB5, CREBBP, CRELD1, CRISPLD1, CRISPLD2, CRMP1, CROT, CRYBG1, CSAD, CSF2RA, CSF2RB, CSMD1, CSMD2, CSMD3, CST3, CST8, CTDP1, CTH, CTNNA2, CTNNAL1, CTNND2, CTPS2, CTTNBP2, CUL3, CUL4B, CUX1, CWF19L1, CWF19L2, CWH43, CXADR, CXCL2, CXXC4, CYB5R2, CYBB, CYFIP2, CYP11A1, CYP20A1, CYP2E1, CYP3A43, CYTIP, DAAM1, DAP3, DARS2, DAW1, DBR1, DCAF1, DCAF10, DCAF6, DCC, DCHS1, DCHS2, DCLK2, DCLRE1A, DCP1B, DCPS, DCTN4, DCUN1D5, DDIT4, DDX1, DDX10, DDX19B, DDX20, DDX24, DDX4, DDX46, DDX5, DDX60, DEDD2, DEFB108B, DEK, DENND1A, DENND2B, DENND2C, DENND4B, DENND4C, DENND5A, DENND5B, DEPDC5, DERL1, DET1, DGCR2, DGKG, DGKI, DGKK, DHRS4, DHX34, DHX35, DHX36, DHX57, DHX58, DHX9, DICER1, DIO2, DIP2B, DMD, DMRT2, DMRTA1, DMXL1, DMXL2, DNA2, DNAAF19, DNAAF9, DNAH10, DNAH17, DNAH2, DNAH3, DNAH5, DNAH7, DNAH8, DNAI4, DNAJC13, DNER, DNHD1, DNM1, DNMBP, DNMT1, DNMT3L, DOCK10, DOCK2, DOCK3, DOCK4, DOCK8, DOCK9, DOK6, DOP1A, DOP1B, DPH5, DPH6, DPP4, DPP6, DPT, DPY19L2, DPY19L3, DPY19L4, DPYD, DPYSL2, DRAM1, DRC1, DRC11, DRC8, DSC2, DSC3, DSCAML1, DSG2, DSPP, DTNA, DTNB, DTWD1, DUOX1, DUSP11, DYNC1LI1, DYNC2H1, DYNLL2, DYRK2, DYRK4, DYSF, DZIP3, EAPP, EBF2, ECD, ECT2L, EDN3, EEA1, EFCAB7, EFEMP1, EFHB, EFL1, EFNB2, EFTUD2, EGF, EGR1, EGR3, EHD3, EHMT1, EIF1AX, EIF2S3, EIF3A, EIF3E, EIF3G, EIF4G3, ELFN2, ELMOD2, ELN, ELOVL5, ELP1, EMC7, EMP2, ENPP1, ENTPD4, ENTPD5, EP300, EPAS1, EPB41L2, EPB41L4B, EPB42, EPC1, EPHA3, EPHA5, EPHX1, EPO, EPRS1, EPS15L1, EPS8, EPS8L3, EPSTI1, EPYC, ERAP2, ERBB4, ERC2, ERICH6B, ERMARD, ERN2, ESCO1, ESD, ESRP1, ESYT3, ETFBKMT, ETV6, EVC, EXO1, EXOC1, EXOC3, EXOC6, EXOC6B, EXPH5, EXT1, EXTL1, EYA1, EYA2, EYS, FABP2, FAH, FAM111A, FAM114A1, FAM114A2, FAM131C, FAM135B, FAM13A, FAM149B1, FAM169A, FAM184B, FAM20A, FAM3C, FAM3D, FAM91A1, FAM9B, FANCA, FANCB, FANCC, FANCL, FANCM, FARS2, FARSB, FASLG, FAT1, FBLN5, FBN1, FBN3, FBXL20, FBXO28, FBXO39, FBXO47, FBXO7, FBXO9, FCF1, FCGRT, FCHO1, FCRL1, FCRL2, FCRLA, FDFT1, FER, FERRY3, FEZF1, FGF12, FGF23, FGF9, FGFR3, FH, FHIP2A, FHOD3, FKBP5, FLT1, FLT4, FLVCR1, FMN1, FMNL2, FN1, FNBP1, FNBP4, FNDC1, FNDC3A, FNDC3B, FNIP2, FOCAD, FOLH1, FOXJ3, FOXN3, FOXN4, FOXP2, FPR1, FRAS1, FREM2, FRK, FRMD3, FRMD4B, FRMD5, FRMD7, FSHR, FUBP3, FUT9, FYN, FYTTD1, GABBR2, GAD1, GAD2, GAGE1, GALM, GALNT1, GALNT10, GALNT5, GALNT7, GALNTL5, GALR1, GANC, GAP43, GAPVD1, GARNL3, GARRE1, GART, GBP4, GCFC2, GCLC, GDA, GDPD4, GFI1, GFM2, GGA2, GGCX, GGH, GGT5, GIGYF2, GIMAP2, GIPR, GJA1, GK5, GKAP1, GLCCI1, GLG1, GLI2, GLIS3, GLRA1, GLRA2, GLRA3, GLUD1, GLYAT, GLYR1, GMEB1, GNAI1, GNAL, GNAO1, GNAQ, GNRH2, GOLGA2, GOLGA4, GOLGA5, GOLGA6A, GON4L, GOSR1, GOT2, GP2, GPAT3, GPBP1, GPHA2, GPLD1, GPR107, GPR139, GPR158, GPR161, GPR173, GPRC5C, GPSM2, GRAMD2B, GRB10, GRHL1, GRHL2, GRHL3, GRID2, GRIK4, GRK4, GRM7, GSAP, GSDMA, GSDMD, GTF2A2, GTF2H1, GTF3C6, GUCA1B, GUCY2C, GYG2, HACE1, HACL1, HADH, HADHA, HAUS7, HBE1, HCLS1, HDC, HEATR5A, HECTD1, HECTD3, HELLS, HEPH, HERC1, HERC2, HERC4, HERC5, HGS, HHAT, HHIPL2, HIF3A, HIPK3, HK2, HMCN1, HMGA2, HMGB1, HMGXB4, HNF1B, HNRNPH3, HNRNPUL1, HOMEZ, HOOK3, HOXC8, HOXD10, HOXD13, HOXD8, HPF1, HPRT1, HPS3, HPS5, HPSE2, HRC, HRNR, HSD17B11, HSD17B14, HSD17B8, HSP90AB1, HSPA14, HSPA4, HSPB8, HSPBAP1, HTRA4, HYDIN, IARS1, ID2, IDH3A, IDO2, IFIH1, IFNAR1, IFNAR2, IFNGR2, IFT25, IFT56, IFT88, IGF1R, IGF2BP3, IGFBPL1, IGFN1, IGSF3, IGSF9B, IK, IKBKG, IKZF2, IL12RB1, IL12RB2, IL13RA1, IL16, IL17RE, IL18R1, IL1R1, IL33R, IL3RA, IL40, IL7, IL9R, ILDR2, ING1, INO80, INPP4B, INPP5B, INPP5F, INTS3, INTS6, INTS7, INTS9, IPMK, IPO11, IQCB1, IQCK, IQGAP1, IRF1, ISOC2, IST1, ITFG1, ITGA1, ITGA4, ITGA7, ITGA8, ITGA9, ITGAD, ITGAV, ITGAX, ITGB1BP1, ITIH1, ITIH3, ITIH6, ITPR1, ITPR2, JAG1, JAKMIP3, JAM3, JCAD, JMJD1C, JMJD6, KALRN, KANK2, KAT14, KAT6B, KATNB1, KATNBL1, KCNA10, KCNH3, KCNH8, KCNJ2, KCNK17, KCNK2, KCNMA1, KCNN4, KCNT1, KCTD20, KDM3A, KDM4D, KDM5A, KDM5B, KDM6A, KDM6B, KDR, KHDC4, KHDRBS2, KIAA0040, KIAA1549, KIF13A, KIF1A, KIF1C, KIF20B, KIF21A, KIF22, KIF5B, KIF9, KIFC1, KIRREL1, KLC1, KLHL1, KLHL2, KLHL29, KLHL8, KLRB1, KLRG1, KMT2C, KMT2E, KPNA2, KPNA3, KPNA5, KRT12, KRT26, KRT33B, KRT7, KRT83, KRT9, KSR2, KYAT1, L3MBTL3, L3MBTL4, LAMA1, LAMA3, LAMA4, LAMA5, LAMC1, LAPTM4B, LARP1B, LCMT1, LCN2, LCT, LDB3, LDHAL6A, LDLR, LEMD3, LFNG, LGALS8, LGI1, LHFPL3, LHFPL4, LHFPL7, LIFR, LIG3, LIMCH1, LMAN1, LMBRD2, LMO7, LMTK2, LNPK, LNX2, LPCAT2, LPCAT4, LPIN3, LPO, LRCH1, LRCH3, LRIG1, LRP2, LRRC37B, LRRC71, LRRFIP2, LRRK1, LRRK2, LSAMP, LSM12, LSP1, LTAP1, LTBP1, LTBP3, LTN1, LY6G5C, LY6K, LYPD6B, LYST, MACC1, MAFB, MAGEF1, MAGI1, MAGI3, MAK16, MALRD1, MAML3, MAN1A1, MAN2A1, MANBA, MANEA, MANSC4, MAOA, MAP1LC3B2, MAP2K1, MAP2K4, MAP3K13, MAP3K15, MAP3K4, MAP4K3, MAPK10, MAPKBP1, MAPRE2, MARCHF1, MARCHF10, MARCHF6, MARK2, MARK3, MAT1A, MAT2A, MBNL2, MBOAT1, MBOAT2, MCC, MCEMP1, MCL1, MCM10, MCM3AP, MCM6, MCMBP, MCOLN2, MCTP2, MED15, MED6, MEF2A, MEGF6, MEI1, MEIS2, MEOX2, MEP1B, METTL14, METTL27, METTL4, MFAP1, MGAM, MIA2, MIB1, MICAL1, MICALL2, MID1, MINDY3, MINK1, MIPEP, MIPOL1, MKNK2, MLH3, MLIP, MLPH, MME, MMP12, MMP7, MMP8, MNT, MOG, MON2, MORC4, MORN3, MOV10L1, MPHOSPH8, MRE11, MROH2B, MROH8, MRPL46, MRPL47, MRPS10, MRS2, MS4A13, MS4A5, MSI1, MSI2, MSRB3, MT1F, MTA3, MTERF4, MTG1, MTHFD2L, MTIF2, MTMR10, MTO1, MTRF1, MTSS2, MUC16, MUC5B, MUC6, MUSK, MX1, MXI1, MXRA5, MYB, MYBPC1, MYDGF, MYH10, MYH11, MYH13, MYH3, MYH6, MYH9, MYL1, MYL4, MYO18B, MYO1B, MYO1C, MYO1F, MYO5C, MYOF, MYOM1, MYOT, N4BP1, N4BP2, NAALAD2, NABP1, NADK, NAIP, NAMPT, NANOS3, NAP1L1, NAPB, NAPG, NAT10, NAV3, NBAS, NBEAL1, NCAM1, NCBP1, NCF2, NCK1, NCKAP1L, NCOA3, NCOR1, NCOR2, NDRG1, NDST3, NDST4, NDUFAF6, NDUFS1, NDUFS7, NEB, NEBL, NEDD1, NEK1, NEK10, NELL2, NEO1, NEXN, NF1, NFIA, NFIL3, NFXL1, NGEF, NHLRC3, NHSL1, NID1, NIN, NIPBL, NKAIN3, NKD2, NKX6-1, NLK, NLRC5, NLRP1, NLRP11, NLRP2, NLRP5, NLRP6, NLRP8, NMT2, NOL10, NOL11, NOS1, NOTCH4, NOXRED1, NPHP1, NPPB, NR1H4, NR2C1, NR2F2, NR6A1, NRAP, NRCAM, NRK, NRP1, NRP2, NSMF, NSUN2, NT5C3A, NTNG1, NTRK1, NTRK2, NTRK3, NUBPL, NUDCD1, NUDCD3, NUDT4, NUFIP1, NUMBL, NUP153, NUP155, NUP160, NUP188, NUP214, NUP35, NUP85, NUSAP1, NUTM1, NWD1, ODAD2, OGT, OLIG2, ONECUT2, OR6K2, ORC2, ORC5, OSBPL8, OSCP1, OTOGL, OTOP3, OTUD6B, P2RX4, P2RX7, P3H2, P4HA1, PACRG, PAGE1, PAK1, PALM2AKAP2, PAM, PAMR1, PAN2, PAPLN, PAPPA2, PAPSS1, PAPSS2, PARD3, PARD3B, PARK7, PARP2, PARP4, PARP6, PARP8, PATJ, PAWR, PAX3, PAX4, PBRM1, PC, PCCA, PCDH11X, PCDH15, PCDHB14, PCLO, PCM1, PCNX3, PCSK5, PCYT1B, PDAP1, PDCD1LG2, PDE10A, PDE2A, PDE4D, PDE5A, PDE6C, PDE8A, PDGFRB, PDHA1, PDIA6, PDK1, PDK3, PDK4, PDLIM3, PDS5A, PDS5B, PDXDC1, PDZD2, PDZRN3, PDZRN4, PELI1, PER1, PEX11G, PEX5L, PFKFB1, PFKFB2, PFKP, PGAP1, PGBD1, PGM3, PHAF1, PHGR1, PHKG1, PHTF1, PI15, PIAS2, PIGF, PIGL, PIK3C2B, PIK3C2G, PIK3C3, PIK3CA, PIK3CB, PIK3CD, PIK3R1, PIK3R4, PIP4K2A, PIP5K1B, PITPNM3, PIWIL2, PJA2, PKD1, PKD2L1, PKHD1, PKHD1L1, PKM, PKN2, PKN3, PKNOX2, PLA2G2A, PLA2G2E, PLA2R1, PLAAT5, PLB1, PLBD1, PLCB2, PLCB4, PLCG1, PLCG2, PLCZ1, PLEKHA1, PLEKHA3, PLEKHA5, PLEKHA6, PLEKHG1, PLEKHG4, PLEKHG5, PLEKHH2, PLG, PLIN5, PLK4, PLOD1, PLPPR5, PLS1, PLSCR5, PNCK, PNLDC1, PNLIPRP1, PNLIPRP3, PNN, PODXL2, POF1B, POLD3, POLQ, POP1, PORCN, POT1, POU2F1, PPAT, PPFIA1, PPFIA3, PPFIA4, PPFIBP2, PPHLN1, PPIA, PPIC, PPIL4, PPIL6, PPL, PPM1B, PPM1J, PPP1R21, PPP2R3A, PPP2R5B, PPP2R5E, PPP3CA, PPP3R1, PPP4R1, PPP6C, PPP6R2, PRAG1, PRDM12, PRDX4, PREX1, PRIMPOL, PRKAR1A, PRKCD, PRKCE, PRKCH, PRKCI, PRKCSH, PRKD1, PRKG1, PRKG2, PRKN, PRLR, PRMT3, PROK2, PRORP, PRP4K, PRPF3, PRPF31, PRPF40B, PRR11, PRR13, PRR14L, PRR5L, PRSS23, PRSS37, PRX, PSD3, PSD4, PSG11, PSG5, PSG7, PSMC5, PSMC6, PSMD1, PSMD7, PSME3, PSME3IP1, PSTPIP2, PTBP3, PTDSS1, PTGDS, PTGIS, PTH2R, PTHLH, PTK6, PTP4A2, PTPA, PTPN14, PTPN18, PTPN3, PTPN4, PTPN6, PTPRB, PTPRD, PTPRF, PTPRM, PTPRN2, PTPRO, PTPRQ, PTPRZ1, PWP1, PXDNL, PXK, PXMP4, PXT1, PYGB, PYGL, PYHIN1, QKI, QTRT2, R3HCC1, RAB11FIP1, RAB11FIP3, RAB13, RAB24, RAB28, RAB31, RAB3GAP2, RAB40A, RAB6C, RABGAP1L, RAD17, RAD23B, RAD51AP2, RAET1L, RALGAPA2, RALGAPB, RANBP17, RAP1B, RAP1GAP2, RAP2B, RAPGEF6, RARB, RARRES2, RASAL1, RASAL2, RASEF, RASGRP2, RASSF6, RAVER2, RB1CC1, RBBP6, RBCK1, RBM46, RBMS3, RC3H1, RCOR3, RCVRN, RDH12, REC8, RECK, RECQL5, REEP6, REL, RELB, RELCH, RELL1, RELN, REN, RERE, RET, RETREG3, REXO1, REXO4, RGL3, RGR, RGS1, RHBDD1, RHBDF2, RHBDL3, RHCE, RHOB, RIBC2, RIC1, RIC3, RIF1, RILPL2, RIMS1, RIOK3, RIPOR2, RIPPLY2, RIT2, RNASEH2B, RNF10, RNF114, RNF145, RNF168, RNF214, RNF216, RNF217, ROBO1, ROCK2, ROS1, RPEL1, RPL24, RPL29, RPRD1B, RPRD2, RPS6KA2, RPS6KA5, RRAS2, RRP9, RSF1, RSPH14, RSPH4A, RSU1, RTCA, RTN2, RUNDC3A, RWDD1, RXRG, RYR1, RYR2, RYR3, S100A10, S100A11, S100A4, S100B, SAFB, SANBR, SARS2, SART3, SBF1, SBSPON, SCEL, SCFD1, SCG3, SCN1A, SCN2A, SCN3A, SCN5A, SCPEP1, SCRN1, SDCCAG8, SDHAF4, SDHC, SEC23A, SEC31B, SEH1L, SEL1L, SELENOF, SEMA3D, SEMA3E, SEMA7A, SEPSECS, SEPTIN11, SEPTIN7, SERINC2, SERPINB10, SERPINB5, SERPINB8, SERPINC1, SERPINE1, SERPINI1, SESTD1, SET, SETD2, SETD4, SEZ6L, SF3B1, SFI1, SFMBT1, SFMBT2, SFTPB, SFXN4, SFXN5, SGCG, SGIP1, SGK2, SH2B3, SH3KBP1, SH3PXD2B, SH3RF1, SH3TC1, SHANK1, SHANK2, SHISA5, SHOC1, SHPRH, SHROOM3, SIGLEC1, SIGLEC5, SIM2, SIRAL1, SIRAL2, SIRT2, SIRT4, SKA3, SKIC8, SLBP, SLC12A6, SLC13A1, SLC13A2, SLC13A3, SLC14A2, SLC16A10, SLC17A6, SLC18A1, SLC19A1, SLC1A2, SLC22A10, SLC22A2, SLC22A3, SLC24A3, SLC25A13, SLC25A21, SLC25A27, SLC25A33, SLC25A6, SLC26A5, SLC26A8, SLC26A9, SLC2A2, SLC2A9, SLC30A6, SLC35D1, SLC35E3, SLC35F2, SLC35F3, SLC35G1, SLC36A2, SLC38A4, SLC38A7, SLC38A9, SLC39A12, SLC39A8, SLC41A3, SLC44A1, SLC47A2, SLC49A4, SLC4A10, SLC4A2, SLC4A3, SLC4A5, SLC5A5, SLC6A6, SLC7A2, SLC7A6, SLC8A1, SLC9A7, SLC9C1, SLC9C2, SLCO4C1, SLCO6A1, SLIT1, SLK, SLU7, SMAD5, SMARCA1, SMARCA4, SMARCAL1, SMARCC2, SMC2, SMC6, SMCHD1, SMG1, SMG6, SMIM10L1, SMOC1, SMPD1, SMURF1, SNCB, SND1, SNRNP27, SNTB1, SNTG2, SNX11, SNX2, SNX6, SNX7, SOAT1, SOCS7, SOWAHB, SOX11, SOX30, SP100, SP140, SP4, SPACA3, SPACA9, SPAG16, SPAG17, SPAG9, SPATA13, SPATA18, SPATA2, SPATA21, SPATA31D1, SPATA6L, SPATS1, SPEF2, SPEN, SPG21, SPG7, SPICE1, SPIDR, SPINK14, SPINK5, SPINK6, SPMIP10, SPMIP3, SPOPL, SPPL2A, SPPL3, SPRY1, SPRY3, SPSB1, SPTA1, SPTBN2, SPTBN4, SPTBN5, SPTLC3, SQOR, SRA1, SREBF1, SREBF2, SRGAP1, SRPK1, SRPK2, SRRM1, SRSF10, SRSF11, SSBP3, SSX2IP, ST6GALNAC5, ST8SIA3, STAB2, STAMBP, STAMBPL1, STARD9, STAT5A, STAT5B, STAU1, STAU2, STEEP1, STIL, STIM2, STK36, STK38, STK4, STRADB, STRAP, STXBP3, STXBP4, STXBP5, SUDS3, SUGCT, SULT1C4, SUN3, SUPT16H, SUPT20HL1, SUSD4, SUZ12, SVIL, SWAP70, SYAP1, SYCP1, SYCP2L, SYMPK, SYNCRIP, SYNE1, SYNE2, SYNE3, SYNPO2, SYT10, SYTL2, TAB3, TACC2, TAF15, TAF2, TAF6, TAF7L, TAOK3, TAPBP, TARBP1, TASOR, TASP1, TBC1D19, TBC1D23, TBC1D8B, TBC1D9, TBC1D9B, TBCD, TBCE, TBCK, TBL1X, TBX19, TBX4, TBX5, TCF12, TCF20, TCF21, TCF7L1, TDP1, TDRD9, TEAD1, TEAD2, TENM1, TENM2, TENM3, TENT5C, TEP1, TESMIN, TEX10, TEX11, TEX14, TEX2, TFAP2B, TFG, TG, TGFB2, THAP2, THEM4, THRB, THSD7A, TIAL1, TIAM1, TICAM1, TIMM22, TINAGL1, TJP2, TJP3, TLE1, TLE6, TLK1, TLK2, TLL1, TLR4, TM9SF3, TMBIM4, TMBIM6, TMC1, TMC5, TMEM123, TMEM126B, TMEM131L, TMEM135, TMEM143, TMEM150C, TMEM164, TMEM175, TMEM183A, TMEM196, TMEM200C, TMEM207, TMEM225, TMEM255A, TMEM263, TMEM71, TMIE, TMIGD2, TMIGD3, TMPRSS15, TMPRSS7, TMTC2, TNC, TNFAIP2, TNFRSF21, TNFRSF8, TNFSF15, TNIP3, TNNT3, TNRC6A, TNRC6B, TOE1, TOP2B, TOX, TP53BP1, TPCN1, TPH1, TPI1, TPM1, TPM3, TPM4, TPO, TPR, TPRG1, TPTE2, TPX2, TRAF3, TRAK1, TRAK2, TRAPPC4, TRAPPC8, TRDN, TRERF1, TRHDE, TRIM14, TRIM33, TRIM43, TRIM49C, TRIM55, TRIM69, TRIML1, TRIO, TRIP11, TRIP12, TRIP13, TRIP4, TRMT1L, TRMU, TRPC1, TRPM3, TRPM7, TRPM8, TRRAP, TSC1, TSC22D1, TSFM, TSPAN12, TSPAN15, TSPAN16, TSPAN7, TSPAN9, TTBK2, TTC17, TTC21A, TTC27, TTC3, TTC38, TTC39B, TTC39C, TTC8, TTF2, TTK, TTLL2, TTLL5, TTYH2, TTYH3, TUFT1, TULP2, TUSC3, TUT4, TYMP, TYW3, UAP1, UBA6, UBE2R2, UBE3C, UBE4A, UBL3, UBN2, UBR3, UCHL1, UCP3, UGCG, UGP2, UGT3A2, ULBP2, ULK2, UNC13A, UNC13C, UNC45B, UNC79, UNC80, UPB1, URI1, UROC1, USF3, USH2A, USP13, USP31, USP33, USP36, USP37, USP45, USP7, UTP18, UTP20, UTP3, UTP6, UTRN, VAMP7, VANGL2, VAT1, VAV1, VCAM1, VCL, VEGFB, VEPH1, VEZF1, VIPAS39, VIRMA, VLDLR, VNN2, VPS13A, VPS13B, VPS13C, VPS33A, VPS35L, VPS36, VPS4B, VPS53, VPS54, VPS8, VPS9D1, VSIG10, VSIG2, VSNL1, VSTM2A, VSX1, VWA3A, VWA8, WASHC4, WDFY1, WDFY3, WDFY4, WDHD1, WDR11, WDR19, WDR3, WDR33, WDR43, WDR49, WDR59, WDR7, WDR72, WDR76, WDR88, WIF1, WIPF1, WNK1, WNK3, WNK4, WWC1, WWC2, WWP1, XAF1, XCR1, XKRX, XPNPEP1, XPO5, XPO7, XPR1, XRCC1, XRCC3, XRN1, XYLB, YAP1, YEATS2, YME1L1, YTHDC2, YWHAZ, ZAN, ZBTB11, ZBTB33, ZBTB44, ZC2HC1A, ZC3H11A, ZC3H18, ZC3HAV1L, ZC3HC1, ZCCHC4, ZCCHC7, ZCWPW2, ZDHHC13, ZFAND5, ZFC3H1, ZFHX3, ZFHX4, ZFP64, ZFR, ZFYVE16, ZFYVE26, ZFYVE9, ZIC4, ZIM3, ZKSCAN2, ZKSCAN5, ZNF143, ZNF148, ZNF169, ZNF219, ZNF235, ZNF253, ZNF257, ZNF277, ZNF318, ZNF345, ZNF510, ZNF529, ZNF534, ZNF57, ZNF598, ZNF609, ZNF611, ZNF618, ZNF619, ZNF620, ZNF680, ZNF705B, ZNF714, ZNF718, ZNF727, ZNF738, ZNF98, ZNHIT6, ZP3, ZWINT, ZYG11B
Column: pone.0225216.s002.xlsx-biasAFR-near
Caption: List of 3,171 microsatellites specific to African populations.(XLSX)  Click here for additional data file

Genes (116): AAK1, AK9, APLP2, ARHGEF40, ARID4B, ASPN, ATN1, ATXN3, BMP2K, C21orf58, CACNA1F, CARD10, CASP5, CDH26, CHGA, CHST15, CLCA4, CLMB, CLSTN2, CNDP1, CNPY4, CTDP1, DCHS1, DCHS2, DCP1B, DDX10, DENND4B, DGKK, DHX34, DHX57, DNER, EGR1, FAM149B1, FDFT1, FLT1, FOXP2, GIGYF2, GNRH2, GOLGA2, HOMEZ, HRC, HRNR, IGSF3, IL9R, IST1, JCAD, KAT6B, KDM6B, KIAA0040, KIF1A, KIF20B, MAGEF1, MAGI1, MAK16, MAP3K4, MED15, MEF2A, MEOX2, MOG, MTERF4, MYL1, NADK, NANOS3, NCOR2, NLRP6, NOTCH4, NUMBL, ONECUT2, PCNX3, PIEZO1, PKNOX2, PLEKHG5, PODXL2, POLR1G, PRKCSH, PRX, PTPN14, PTPN18, RBMXL1, RERE, REXO1, RPL29, SALL1, SCFD1, SERINC2, SH3PXD2B, SLC4A2, SMPD1, SOCS7, SOWAHB, ST6GALNAC5, SUPT20HL1, SUSD4, THAP11, TICAM1, TMIE, TNRC6B, TRAK1, TRERF1, TSC22D1, TYW3, URI1, USF3, USP36, UTP3, VEZF1, VPS13A, VSIG10, YEATS2, ZBTB33, ZFHX3, ZFHX4, ZNF148, ZNF598, ZNF718, ZWINT
Column: pone.0225216.s002.xlsx-biasAFR-gene
Caption: List of 3,171 microsatellites specific to African populations.(XLSX)  Click here for additional data file

Genes (371): A2ML1, ABHD12B, ACAT1, ACOXL, ACP2, ACTR3, ADAM10, ADAM22, ADAMTS20, ADGRE1, ADRB2, AIG1, AKNA, AKR1E2, ALG1L2, ALPG, ANKRD26, AOAH, AOX1, AP1S3, APOBEC1, ARAF, ARHGAP10, ARHGAP18, ARHGEF11, ARHGEF12, ARMCX1, ASAH2B, ASAP2, ATN1, ATP10A, ATP6AP2, ATP6V0A4, ATP6V0E1, ATP8A1, B3GNT4, BANK1, BASP1, BMX, BRWD1, BTN1A1, BUB1, C1QBP, CACHD1, CACNA1A, CACNA1D, CAMSAP3, CAPN11, CBX4, CCDC138, CCDC6, CCDC66, CCNE1, CCNT2, CD3D, CDC16, CDC42BPB, CDK17, CENPQ, CEP112, CEP170, CHRNA3, CIMIP5, CLSPN, CMAS, CNDP1, COL11A1, COL4A1, COL5A2, COL5A3, COL9A1, COMMD7, COPB2, COPS8, COQ8A, CPED1, CREBBP, CST3, CTNNA2, CWF19L2, DCAF1, DCC, DCHS1, DHX36, DICER1, DNAH2, DOCK9, DPH6, DPY19L3, DRC1, DSPP, DTNBP1, ELL2, EPAS1, EPG5, EPRS1, ERAP1, FAH, FAR1, FBXO7, FN1, FOXP2, FRAS1, FRK, FRMD7, FUBP1, GALNT10, GALR1, GFM2, GIMAP2, GLI2, GLIS3, GOLGA5, GOT2, GP6, GPR158, GRM7, GSTA3, GSTM4, HACE1, HACL1, HECTD3, HERC4, HIF3A, HOMEZ, HPF1, HSPBAP1, IFNGR2, IFT56, IGFBPL1, IL1RAP, IL33R, ILF2, INSIG2, IPO9, IQCB1, IQGAP1, ITGA4, ITGA8, ITGAV, ITGB1BP1, KAT6B, KCNH8, KCNK17, KCNMA1, KDM6A, KDM6B, KIFC1, KLC1, KPNA3, KRT9, LCTL, LDB3, LIPJ, LMO7, LPIN2, LRRK2, LTAP1, LY6G5C, LYST, MACC1, MAGEF1, MAGI1, MALRD1, MARK2, MAT1A, MIER3, MLPH, MMP2, MORC4, MRC1, MROH2B, MRPL39, MRPS28, MRS2, MSH4, MTA3, MUSK, MX1, MYH3, MYO18B, MYO1C, MYO1F, MYO5C, NAALAD2, NADSYN1, NCKAP1L, NEBL, NF1, NHLRC3, NHSL1, NID1, NLRC5, NLRP11, NMD3, NMT2, NOP9, NPAS2, NSD1, NUFIP1, ORC2, OTUD4, PAPSS2, PARD3B, PARPBP, PCCA, PCDH15, PDE1A, PDE2A, PDGFRB, PDHA1, PDK3, PHF5A, PIAS2, PIK3C2A, PIK3C3, PKHD1, PKHD1L1, PLA2R1, PLB1, PLCB4, PLEKHA6, PLK4, PLS1, PNLDC1, PNLIPRP3, POP1, PPEF1, PPFIA1, PPHLN1, PPIC, PPP2R3A, PPP2R5E, PPP4R3A, PRDM5, PRKG1, PROSER3, PRPF3, PSG11, PSG6, PTK6, PTPA, PTPN14, PTPRB, PTPRC, PTPRD, PTPRH, PTPRN2, PXT1, RAB11FIP3, RAB24, RAD51B, RAI1, RAPGEF1, RARB, RB1CC1, RBCK1, RBM46, RCVRN, RDH12, RELCH, RIC3, RIMS1, RPGR, RTF1, RXRG, SBSPON, SC5D, SCN3A, SCN5A, SEC22C, SEC23A, SEMA4D, SERINC2, SERPINH1, SETD2, SEZ6L, SF3A1, SGIP1, SH2B3, SH3PXD2B, SHANK1, SLC13A3, SLC17A8, SLC18A1, SLC35F3, SLC39A11, SLC40A1, SLC44A5, SLC45A2, SLC66A3, SLC6A6, SLC7A2, SLC8A1, SMARCC2, SMC6, SMG6, SMURF1, SNTG2, SNX2, SORL1, SOX6, SPINK5, SPOPL, STAB2, STXBP3, STXBP4, SUDS3, SUSD4, SYNE1, SYNE3, SYT10, TAB3, TAF7L, TAOK3, TBC1D2B, TBCE, TCF21, TDRD3, TENM1, TENM2, TESPA1, TEX11, THAP2, TIAL1, TLE1, TMEM164, TMEM183A, TMPRSS15, TNC, TP53BP1, TPM1, TPRN, TRAK1, TRIM69, TSPAN12, TTC17, TTC3, TTLL5, TTN, TUFT1, TUSC3, TXLNA, TXNRD1, UBE2R2, UBR5, UCHL1, USF3, USP31, USP36, USP37, UTP20, UTRN, VAV3, VEGFB, VPS13C, WDR36, WIF1, XRCC3, ZAN, ZBTB33, ZC3H7B, ZFC3H1, ZIC2, ZNF148, ZNF25, ZNF600, ZNF609, ZNF680, ZRANB1, ZUP1
Column: pone.0225216.s005.xlsx-biasEUR-near
Caption: List of 450 microsatellites specific to European populations.(XLSX)  Click here for additional data file

Paper: PMC6907796 (part 1 of 2)
